Paper: PMC9039713
Gene lists read by software from the paper's tables and supplementary files (Rummagene). Names were converted to human gene symbols, whatever the organism studied; row order is not kept.

Column: JCTH-10-273-s006.xlsx-SupplementaryTable6_public_surv-Supplenentary_TableS6_The_65_genes_further_selected_by_meta-analysis_were_associated_with_the_overall_survival
Caption: MSH cohort, and INSERM cohort, and 65 genes were associated with the OS (See **Supplementary Table 6**)  The 65 genes further selected by meta-analysis were associated with the overall survival  Click here for additional data file
Genes (65): PPT1 PLOD2 CYB5A IQGAP1 RALA MTSS1 F10 RGN DDIT4 PFKFB3 PLG ADH6 GJB1 CDO1 C4BPB TM4SF1 ARPC2 SERPINC1 ADH1B CYP4F12 RGS2 ITPR2 KHK CYP27A1 CRAT SERPINA10 SLC30A1 F5 CRYL1 SFTPC LAMB1 APOC3 SPHK1 CTSC PKLR TSPAN3 GPHN MST1 AQP9 RGS1 EPHX2 PKM HNF4A CHI3L1 SLC2A2 TBX3 C1orf115 SULT2A1 SERPINF2 F3 JPT1 ETV5 LECT2 RNASE4 PAH IGFBP3 BPHL SLC22A7 ALDOA SLC38A1 CYP2J2 CXCR4 IQGAP2 COBLL1 ACSL5

Column: JCTH-10-273-s008.xlsx-SupplementaryTable8_importance-Supplementary_TableS8_The_importance_values_of_the_23_mHPS_genes; JCTH-10-273-s007.xlsx-SupplementaryTable7_survGene_HR-Supplementary_Table_S7_The_complete_list_and_the_logarithm_of_the_integrated_HR_for_mHPS_genes_in_the_validation_datasets; JCTH-10-273.nxml--Gene_symbol
Caption: and Supplementary Figure 1. The importance values of these 23 genes are shown in **Supplementary Table 8**  The importance values of the 23 mHPS genes  Click here for additional data file
Genes (23): PFKFB3 ARPC2 CYP4F12 CTSC IQGAP2 RGN ITPR2 TM4SF1 SLC22A7 ALDOA SERPINA10 PLOD2 PPT1 PAH SLC2A2 SLC38A1 ETV5 CYP27A1 RALA CDO1 APOC3 COBLL1 EPHX2

Column: JCTH-10-273-s015.xls-KEGG-Unnamed_9
Caption: pathway, taurine and hypotaurine metabolism, and the glucagon signaling pathway (Supplementary Fig. 7 and **Table 15**)  KEGG enrichment analysis using the 23 mHPS-related genes  Click here for additional data file
Genes (16): ITPR2 PPT1 EPHX2 SLC38A1 RGN ETV5 SLC22A7 PLOD2 SLC2A2 PFKFB3 PAH RALA ALDOA ARPC2 CYP27A1 CDO1

Column: JCTH-10-273-s005.xlsx-SupplementaryTable5_surv_mRNA-Table_S5_The_2492_OS-related_genes_in_the_TCGA-LIHC_discovery_cohort_and_their_log-rank_P_values
Caption: complete list of these genes and their log-rank p values, has been provided in **Supplementary Table 5**  The 2,492 OS-related genes in the TCGA-LIHC discovery cohort and their log-rank P values  Click here for additional data file
Genes (2423): ATAD5 RIC8A HARS2 MKNK1 TNPO1 PPP4R1 RUMY1 REEP4 RFC4 MAGED4 MSTO1 URM1 LCN12 ZCRB1 PTPN12 ADAM2 BOC BDH1 RACK1 ERMP1 PSEN1 DHX9 TAF3 TOMM34 IL36B PNMA1 TEFM TMEM43 APOC1 EIF4E CHMP1A GRN AXDND1 CATSPERH CCNYL1 BCAP31 RBM14 GYG1 MARCKS MAPK7 PPAT PRELID1 PDCD6 POC5 CAPZA1 KATNA1 PTDSS1 NHSL3 ADGRG3 STX1A CCDC22 STK39 RALA CLIC1 TAMM41 CFAP96 SCRT2 RAP2A CELSR3 EAF2 DEFB104A EIF3B CCDC93 ASF1B SRSF3 MATN3 LMO3 SMG5 RNF24 TTLL12 ZSCAN20 NLRP6 ETS2 CENPW TMED5 TTLL5 PSD4 LHX4 SCRN2 IL38 ME1 KIAA0930 ZNF215 NFKBIE IRAK1 PLEKHH1 USP36 SFT2D1 MAGEA10 PDCD2 HMGN2 PSMD14 ZNF544 XAGE5 TCF21 MUC5AC MED22 HDAC7 HSF1 TRIM9 WDHD1 SUGP2 EEF1D PPP3CB NME1 TOPBP1 OLIG3 FBXO45 KNOP1 MACROH2A1 SMPD2 SMARCAL1 SLF1 CCDC149 SEC14L3 TAF9 ATG12 SANBR EIF2B1 DCHS2 ANO1 SMARCC1 PPWD1 ARPC4 FANCE RPS19BP1 SPRY4 CLEC3B MAD2L1 GCN1 TOR4A PAFAH1B3 EPHX4 PRRT3 PRDM15 HEATR3 CEP85 DYNC1I2 OPRL1 STARD7 GSR POLR3G BIRC5 GJA5 PPP1CB TMEM39B STK40 STARD3 DMWD SNRPB UIMC1 FDPS TP53RK RRP8 AUNIP USB1 NLRP5 BICD1 PNRC2 PRDX5 GRK1 OR10D3 BRAP SUPT6H SLC5A3 COL24A1 RNF2 BCOR ASPM PDIA6 ENTREP3 ZRANB2 USP29 GH2 TSPO2 ZBTB39 TTLL4 SPANXC SH3GLB1 TMUB1 ZWINT ETV3L DDX1 MRPS7 ETV4 PSMD9 CALU DAGLB ISCA2 ANO10 SESTD1 PLIN3 KRT79 APOC3 ABCC6 CDC25A ATG4B SRPRB EYA1 PRMT3 FANCA VSIG10L ARL8B TMED7-TICAM2 RAB7A CT83 ATP6V0A2 RNF25 CDC20 FAM220A GAGE2A TMPRSS6 RAD54L STARD4 PANK2 EPO ANKRD60 SLC5A8 PYGB MT-ND4L SNX17 OR7G2 CSPG5 TRNAU1AP COPS9 FUCA2 TAF13 DLGAP5 GDI2 TRIM28 SLC27A4 SLC26A11 ARMC3 RAB32 METTL1 SMARCA5 ZNF560 TMA16 CHST1 IFT52 CCNQ LTAP1 FNTB EEIG2 EXOSC2 DLK2 DRGX QTMAN CENPO FARSB DAW1 EXOSC10 PPM1G ARL6IP4 VOPP1 PHF21B KANSL3 SRP68 DRAM2 EIF2S2 C3 CCT2 MAGEB6 EIF5B SSB CD300LG CHAC2 MYL6B HDGF UBTD2 SLC35A4 TMSB10 SLC29A3 TREX1 RABGGTB GNG5 E2F6 SH3BGRL3 KIF2C ATP6V1E1 SPIN4 DDX11 MAVS TPRKB AATF XPOT ZNF831 RAB6A VPS37C IER3 HMGCS2 XIRP2 SLC16A3 SGSM3 PARG PTH CLSPN CREB3 IL18RAP NR1H3 ZNF581 FTSJ1 ACTR5 B4GALT3 CLPX TREML4 RAD51AP1 NDST3 KDELR3 RNF220 GINS1 KLK13 CMTM7 KCTD2 FNDC3B GPC1 DLGAP4 OR10A6 FUNDC2 PACC1 MYPOP AGO4 CTNNA3 ZCCHC17 FCF1 CDC6 MMP20 RRP15 NCKAP1 PIP4K2C PRC1 MYO19 FGF9 BCL2L2-PABPN1 ATG3 METAP2 ARL14EP OR13A1 TSPY3 AMBN MRPL58 ENO2 ZMPSTE24 HAUS6 TMEM220 RNF7 ANLN TIMM23 CHCHD2 WDR43 ASCC1 ARHGAP26 GIMAP1 SFPQ DPH2 ELFN1 KDM6A STX3 USP48 ARHGEF39 CDK1 MLLT10 MYOM2 BORCS7 ADAM9 KBTBD2 ZUP1 CAPN10 NKX3-2 UTP11 USP39 SLC41A1 C20orf144 HCCS LRCH3 KIAA0319L HRAS RPP25 HIKESHI CPN2 KNG1 TTC27 ACYP1 FAXDC2 TFF1 ATG7 OR52N2 PYDC1 FRMD1 HMCES PRPF3 CENPH SNX16 FUBP1 TPGS2 PRSS16 ATP6V1H POLQ NT5C3A ZNF239 CYB5D2 ZNF133 OLA1 SOX4 HDAC11 CFL1 TAF6 NAALADL2 CEP19 FABP5 LPCAT1 HSPBP1 DRD1 SLX9 HNRNPLL MKKS SLC36A1 HDDC2 CCAR1 HSPD1 E2F2 ROPN1 INTS13 ACTG1 OR52E6 AKR1B10 FAF2 PPP1R36 HM13 POU3F2 POMGNT1 BUD23 DNAJC8 SPATS2 SF3A3 C3orf62 NAT10 TOE1 CIP2A PES1 KIF4A FAIM AMIGO1 ARMC7 HES5 TUBB2A H3-7 CENPM MAPT FKBP1C UROD SRRT TMEM63C CEP192 SLCO2A1 VPS45 ABCC10 CD58 MSH2 MITD1 HHEX MBOAT7 FZD5 MGMT MYCBP BFSP1 PTGES3L-AARSD1 MT-CYB ALDH7A1 BARD1 AHSA1 NR0B1 ABAT ZNF91 SNX6 COMMD8 BOD1 HACE1 STIL CDT1 NXPH4 DCAF4 WSB2 TMEM234 CFAP119 CCKBR ACTR2 SLC22A1 B4GALT4 ZNF576 RBBP4 MTNAP1 OTUD3 SLC38A1 CSNK1D LIX1L STX6 AKIRIN1 AKNAD1 FBRS LLGL1 SOCS7 HTRA2 NUP85 SENP1 TM2D1 CMSS1 MAGEA2 SLC4A1AP TDG HGS SNRPD2 TCP10L INF2 MUC16 ZNF341 BPIFB4 TPRA1 RNF10 OR4B1 CRCT1 CARS1 NOP56 LMAN2L CER1 TIPIN UBA3 GLMN CT45A1 PPP2R5E ACTR10 BUB1B CENPI TUBA3E NIP7 FOCAD BTNL9 SAMD1 CSAD CPB2 PAXX MIPOL1 POLR2L SHOX2 TPM3 RORC NUDT3 SRGAP2 ERH MUTYH TRMT6 PPP1R12A ARF3 FHL3 CDK4 TSLIG1 CDC123 RAN RBM17 ZNF691 MZT1 PSMG3 RPN2 LLPH SPA17 ING5 ACSL3 MRTO4 ATXN2 COLEC12 HSPB8 PPARGC1A TSPY10 HDHD5 WDR45B ZFTRAF1 NEDD1 OAZ1 RIOX2 RYK TCTN2 SUGCT ANKRD24 FAM24B PSMA5 HSPA4L PHB1 SCIN LSM14B CHKA HAUS1 ZFP64 IMPDH1 TOMM5 OR7C2 MFN1 ENG PMF1-BGLAP APEX2 KRABD3 MAPK3 SLC6A1 TM9SF4 SPINDOC POLA2 ADH1A ADISSP DUSP12 OR6P1 DDOST TYW5 PPP2R1A CFHR4 HTRA3 UBE2E3 DYNC1LI1 LOXL3 SLC1A5 CRYBG2 B4GALT5 OR2T33 TTC36 ABI2 ADAM18 PITX3 GJD4 PA2G4 KRABD4 TROAP HOXD10 DDX27 ALPK3 RGS20 BRMS1L TARDBP CAMSAP2 MTAP SLC35G2 ZC3HC1 MED19 CYP3A5 GON7 ACADS POMT1 TRA2B GSK3A TMEM207 COA8 LAPTM4B ACKR5 LTA4H OR51S1 ZBED5 NSD2 LIMS2 QTGAL TAGLN2 IPO9 NOL10 POF1B BUB3 OR4D9 ATP1B3 RUBCN HOXD9 EXOSC3 PPIH GTF2H3 LCN1 TCN2 COBLL1 NEU1 TRPC1 RIT1 EME1 CXXC1 CCDC38 ATP1A1 RACGAP1 SLC10A1 YARS1 JPH4 SEC22C DNAJC5 SERHL2 PPP2R5B CEBPZ CLCN2 RRAGC MRGPRX1 ZNHIT3 PON1 DRG1 RGS6 C4orf46 GPATCH4 ABCC1 PGLYRP2 UBE2S LYSET CYB5R3 CENPK KIF9 PSME4 SNRPD1 PLOD1 MMD NAT9 GABRA3 DNAJB2 FBXL7 AFM CYP4F2 NCBP2 MOB1A NET1 CRY2 KANK3 ANKHD1-EIF4EBP3 CCT3 XPO5 VCF2 MICOS10 TRIM16 HCN1 EIF2S3 WASF2 RGS19 UBASH3A MINAR2 MGME1 ADNP MYT1L CEP170 PKM EIF4E2 SKA1 CARD9 ZNF878 HES2 OTUB1 NDC80 TRIM11 OSGIN2 RNF145 KCTD8 HDAC1 STARD6 MIS18BP1 PGAP6 FAM227B CRIPT ZBTB9 TRIM54 SPANXB1 MRPL3 KPRP SIRPA SLC2A1 SLC36A3 TSEN54 LAGE3 ECRG4 CDCA4 RCL1 PFKFB4 PGK1 SIDT1 TCN1 NME7 IDH3B METTL2A THUMPD3 TBX19 CIMAP3 OR51A7 ZNF605 ETV5 ERO1A E2F5 PKMYT1 FANCG PRR19 EMC8 HSDL1 PSMB4 PAH ITPA POLR3D MTHFS ABL1 MARK2 PIAS2 ZBTB41 ADHFE1 STK4 PGM2L1 PRR13 PGLYRP4 PRPF38A NAP1L4 RAP1GDS1 GORAB CMKLR2 KIF13A COMMD3 XRCC3 LRRC38 SMARCAD1 EEF1E1 PTDSS2 KRT20 TEX261 CDV3 STK32C BRIX1 NUDC MMP10 RNF38 IPO13 RAD54B UFD1 RRP12 LYPLA2 GATC CCNY ZBTB35 PDCD10 KPNA2 COIL CBX2 SMNDC1 ALYREF BAG2 PPP1CA OR56A1 SMG9 EMG1 FAM50A CCT6B SPACA3 PPP1R8 CYP19A1 PPP1R16A EHMT2 C1orf216 RNF26 PRPF38B HSP90AA1 XCR1 FGB PGAM5 HSF2 GEMIN7 MTCH1 PLBD1 LRRC42 CDC23 DAXX BEND3 F9 EVI5L DBF4B CNOT11 VMA21 LBR EFTUD2 STRAP CETN1 KLHDC8B MCM10 UNC5A SELENOW ZC3H3 TFAP2E HNRNPL WASF1 GDPD1 INO80B FBXO30 GSDME ERGIC3 CBFA2T2 SRSF11 UBE2E1 TTLL1 ZNF195 UBE2Z CTSC VEGFA IQGAP2 CCL14 SBK3 RBM15 ARHGAP1 HIF1A SLC6A17 MRPL10 CENPA PACSIN2 CCDC34 YEATS2 OR2M7 MID1IP1 MAMSTR SYT5 GPRC6A CKAP2L HARBI1 ANKRD17 RPLP2 IK DHX34 ZBTB40 XRN2 TTL MRPS30 CCR10 PPCS KRT34 ZC3HAV1 FSD1L ERI1 NPEPPS C18orf54 SMOX TMEM81 RCN2 CPSF6 DYRK2 HPX ETFDH NPEPL1 TESC RGS3 ATP6AP2 PARD6B MCM6 COPS8 YWHAH ALG3 ARSK CYP3A43 CNTN6 ITGB6 SLC6A3 ODC1 CCNA2 PHOSPHO2 DUSP10 EWSR1 UBE2F ITPR2 MTPN CCT4 LEUTX RGS7 EXOC3L2 PLOD2 RNFT2 CNOT9 CDC7 ICMT CORO7 PHLDA2 HRG KRT17 POSTN MXD3 CDKN2C CD320 POGK CTSV GNPDA1 NAA25 USP54 KRT31 STT3A DEPDC1 STARD5 LY6H COLGALT1 PHEX PSMD1 MED10 PUDP BRMS1 ARHGAP11A SLC30A5 SPIN3 AP4M1 MCTS1 PWWP2A MAGEB18 ANKRD13B CCDC124 SYNGR2 KRTAP19-8 SCML2 CDCA5 LRR1 NEMP1 RNF19B CPEB3 OR5T3 SRD5A3 SMCHD1 CD164 TFRC CFHR3 GNA12 PAPOLA TRAF5 DAB1 NAA40 TMEM184B DVL3 AKIP1 FLOT2 LSM10 PER1 TCP11X2 MIOS TACC3 KPTN HSPA14 CCNF NUDT17 CEP250 CDYL CWC27 PECR TCOF1 WDR76 BRD8 ANGPTL5 RAP1B CKS1B DCK C2orf68 DENND5A SLC4A2 ZFP42 CDKN2A NR2C1 NPC2 PDLIM3 TRAPPC3 CXCL1 TRMT61A GRPEL2 NCAPH NTMT2 ASRGL1 GSS TTC16 CNOT2 MED8 RBFA AGRN SIX1 CNOT8 POLD1 KIF2A FAF1 ARF4 RHOXF2B BUD13 ZNF408 TMEM165 SOHLH1 DMGDH NEUROG1 POLR3H SLC25A39 SZT2 SLC25A51 KLHL23 RUMY3 CSTB UBQLN4 CGREF1 ZNF280C GPD1L LARP4B NEIL3 CCT5 FLAD1 ITIH2 CGB5 ACTL6A FAAP20 ATIC CLCNKB SMIM12 TBC1D22A SMYD5 RBM12 TSPAN15 ARID3B USP26 LRRC41 CARS2 LRIT1 STX7 CCSAP ARMC2 SLC75A1 YBX1 TONSL RANBP1 SLC1A4 SLC35H1 SPPL3 NAGPA PFKFB3 ECT2 SPATA31A3 VNN2 HS3ST5 TMEM106C NME6 PCMT1 DENND6A FAM217B CUEDC1 ZNF589 GRWD1 MCM8 SLC71A1 RTL8A HS1BP3 DHRS1 ZNF250 CD164L2 MTF2 ATP6V0B DYNLL1 UBE2L3 PRKD3 MEX3A UCK2 GEMIN2 VPS33A NT5C CDKN2D HMGXB3 TM4SF1 RASSF7 CNOT6 TCEAL6 SARNP ACP1 EDEM2 AASS AGTRAP DPM1 SEC61G PLCB3 RAD51D CDADC1 TXNDC12 STK32B HSD17B13 VDAC1 PPHLN1 MKRN2 PPP2R2C HNRNPR OR52L1 SCGB1D2 RAP1GAP EIF3I BUB1 C19orf47 NDUFAF7 PRR7 BRSK1 SLC38A6 IER3IP1 ANGPT4 HNRNPH3 PLK4 MRGBP MAST2 ANKRD63 TMEM267 MCM7 RAD51 SLC41A3 ZDHHC20 DYNLT1 STMN1 VCF1 UGT1A5 PSMD13 CANT1 IPO11 SBK2 HOMER3 MAP3K9 ZNF485 PRKACB SF3B4 SENP3 TRAIP TOP2B GLT6D1 MRPL35 ZNF532 ETFRF1 ETF1 TIMMDC1 TMEM40 ERN2 MRE11 CHPF2 TPX2 TAF12 CPSF4 AP1S3 TINAG POC1A NADSYN1 TBC1D30 SFN DCUN1D5 TMEM218 KIF5A FKBP9 TMEM237 SLC9D1 RNASEH1 TACR3 LARS1 ADPRS RAB24 SMUG1 POU2F1 CCNE2 OPN1SW RUMY2 G6PC1 PFN2 IQCB1 UTP20 NPM1 WDR12 SMTNL2 MARK3 SLC66A1 PHIP VRTN GAS2L3 VKORC1L1 GTPBP2 NTAQ1 OR8A1 NANS SHISA5 H2AZ1 HK2 LIN28B ITM2A ZBED4 PTGER2 CAP1 ATF1 RGS10 TMIGD1 TAF4 GAPDH ATG13 RNF34 CBFB RPUSD3 INPP4A RGN CHP1 SLC38A4 BCL10 RPSA2 MED6 GAGE12J CCDC112 FAM47A NABP2 FAM161A MOB1B POGLUT3 PIGF ACTR3 PSMA3 LRIF1 NOP58 TEDC2 POMT2 FAM163A QSER1 GUCY2C IGSF3 PNCK CBX1 ZNF346 EMCN SUV39H2 PLCXD1 SCG2 DRC10 HNRNPH1 SOX12 HMMR EXTL2 RNF41 CEP41 CLEC5A SLC30A6 CHFR KIF20A PCLAF KCNMB3 SGTB YTHDF1 ESPL1 GRAMD1C THOC1 CSF1 OR6M1 SUPT16H PRKAG1 TEDC1 ZNF785 ARMC10 E2F8 SRSF2 FOXK2 GYS2 SKAP2 PIGS WDCP PIGX CCDC163 CEP126 FOLH1 SPRR3 C14orf119 KRTCAP2 RPUSD4 NUP155 RIPK2 PTGES3 SLCO6A1 PPFIA4 PDE2A NELL1 EMC3 SLC25A15 OGFRL1 ACD TXNDC9 PROZ SLC39A1 APLN LSM5 TAF1B MMD2 BMS1 BLTP2 IL36RN UPB1 UBE2J2 DTNBP1 CGRRF1 RHOXF2 SLC22A7 XRCC6 TLCD3A TMEM164 S100A2 OTUD7B MYO18B ADGRF4 ILF3 OBI1 C3orf52 CLEC2L RDM1 MYBL2 CHD6 CTSE MST1R AGBL5 MMP9 TMEM115 IFT56 OR52J3 TIMM21 TTI1 UBTD1 OIP5 CBX3 DHDH PARS2 POLR2H MYF6 CYB561D1 GOLT1B FNBP4 FKBP4 TTYH3 MYF5 FFAR3 CSMD2 THOC2 LIN9 C12orf75 FOXG1 CDCA2 TBC1D10B DENR MAFG CGB2 MTMR2 CHGA WDR62 MSANTD3 OR56A3 PPDPFL PPT1 CCDC88A PPIA CAD ACACA NDST4 CCDC167 ALDH6A1 ETV1 ZSWIM3 CALML5 HECTD3 URI1 RTN3 CDC25B FAM110D HDC SLC23A2 HASPIN CDCA8 ZNF786 NUP37 MCM3 RBX1 GOT1L1 CYREN U2SURP RMI1 PTHLH FABP6 OR11A1 GPN1 OCEL1 BYSL TMEM79 ZNF343 PARD3 MTA3 PSRC1 OR10A7 TXLNA SPIN2B BAMBI GPR171 HMGA1 NKX2-3 KIF3A ENO1 VPS35 LDAH METTL18 ZAP70 DNA2 TMEM255A CDCA7L PSMB2 TSPAN17 GIMAP7 NOD1 VEZT INPP5F FOXM1 TMEM17 VANGL1 GC EIF2B5 SLC35D4 CORO1C TFE3 ACOT7 MOV10 ESR1 ULBP2 ECD DSN1 GAGE1 ZMYND19 CHMP3 UNC5B EED TOMM22 MFSD12 SSR3 TLCD1 MKI67 GADD45A TICRR MFAP1 PPARG ARHGAP39 CBR4 OAZ3 APOBEC1 GPATCH3 MAP7D1 AURKA S100PBP TIMM10B OR7C1 DHRS13 TCEAL8 PRIM1 GJB3 GABRA2 FOXK1 DEPDC1B DNTTIP1 IVD CALM1 SERPINB7 CDK5R1 RXYLT1 SLC15A4 RNPEPL1 MED15 PIGU KRTAP4-12 OR11L1 KTI12 AUP1 DPH3 TFF2 FTSJ3 PDCL3 IQCC ATG10 PSMA1 PRKAR2A NCDN NAXE PPP1R14B WDR91 EFNA5 RPAP3 GPX7 UBE2M SLC61A1 CEP55 GGA1 WFDC11 CORIN ZCCHC13 TRMU TMEM64 XPO1 ERI3 CA9 C5 CTHRC1 CIDEC RECQL4 VPS72 SUPT3H TMEM175 KRT18 TNFRSF4 ERVV-2 TSPAN13 LIMK1 SLC52A2 YTHDF2 PAEP MANBAL YWHAZ MIA3 PPP2R3A N4BP3 EIF1AD ANAPC1 UBLCP1 HMBS ARFRP1 EXOG PRPF39 RSL1D1 OR8H2 DPYSL4 KDM1A STC2 RIBC2 NCAPG2 CSTF2 MPV17 HCFC1 KHDC4 CDK5R2 TPI1 CASP12 TUBG1 AK2 RHOQ ZNHIT6 USP1 DEFB123 POLR3C DCP1A NPAS2 ANP32B RTL1 KIF18B CNEP1R1 PRMT1 C16orf54 SRSF9 HSPA1B TM4SF18 TRABD C5orf22 METTL21A CFAP20DC FTCD RAB5IF EIF2S1 SPACA5B YKT6 RNF8 CARD19 DNAJC7 OR2M2 CHCHD3 AMD1 DDX52 ERCC6L TUBAL3 SIX5 ERP29 TRIB3 ADAMTS5 SLC25A40 RBL1 HJURP C5orf63 TMEM204 PCBP2 RHEB IKBIP PTP4A2 SARS2 MASTL OR5M10 NRDC EIF3F ALDH5A1 KRTAP5-11 WDR53 PKNOX1 HNRNPM PON2 STXBP1 IFT172 NDRG1 DPF2 CKAP5 CYP2C8 DHX37 ZSCAN12 TEK METTL2B MAP4K2 ORC1 PRKCD SPP2 IQGAP3 G6PD NUDCD1 SPDYC ALDOA IL15RA DTYMK PRKCQ RPIA CKS2 DNAI2 RHOC CABP7 CD5 LDHA PPIL1 PDRG1 DCLRE1C RAE1 SORD ATP11A DDX55 MRPL53 IGFL1 STXBP5 COPS5 LGALS14 MSGN1 SLC35A2 ATP6V0D2 ZAR1 SUB1 ZNF792 DAB2 DNASE1L3 MAT2A SRM CENPE MTRFR CCDC50 SOX11 TCP1 ENAH LGALS1 ORMDL2 USP13 CST8 RSPH6A ADD3 SLC39A6 SMARCD1 FHDC1 GCLM CSNK2A2 TYW3 QRSL1 PRR11 MAGEE2 MAGEB3 RRP7A SLC2A2 WDR46 TOB1 CAT CHORDC1 ARL5B LCAT COPB1 NARS1 HDAC2 UBE2D2 ABCF3 ELOVL1 SOCS2 NBPF1 TIA1 APBA1 PRDX1 ADAD1 CALCR MTHFD1L GMPPA SERAC1 MESP2 PTTG1 SUPT7L MNMIP1 PTPRN RMI2 TDP1 GIP ROR1 MRPL33 SVBP RP9 SLC17A2 OR2M4 RHPN1 PTH2 METTL3 SYMPK MELK PRXL2B SPSB2 TULP3 EXOSC5 VSIG10 DOK5 NCF2 BBS7 KDM5C GANAB PTER STK35 FIBP SLC35F6 ATG9B GPSM2 MIX23 PAPOLG HELLS SGO2 USP21 UTP6 NDC1 WDSUB1 SLC16A11 NUDT22 ADH4 CYRIB GIMAP8 DAP USP24 SMIM14 KCNA4 BLOC1S4 SAMD13 MT-CO1 STXBP4 TRIM36 ZSWIM1 PPP1R14C GPR17 MAGEA4 YIF1B CNPY4 PTCD1 PCID2 FASTKD3 MPZL1 JOSD1 PLK1 PHC2 ADAM7 EXOC1 AGFG1 GPN3 EIF4G2 ILKAP GLDN CYP2C9 PDSS1 DDX49 MRPL9 RETREG2 SLC22A15 TESPA1 AGPS ATXN2L ADGRD2 IGLON5 STEAP1B TIMELESS EXO1 BRK1 PPARD TM4SF19 FAM149A DRC11 GTF3C6 SSR1 THAP4 SAC3D1 SERPINB6 LTV1 CHAD SERPINA10 PUSL1 PRDM13 WFDC8 CTDP1 HS2ST1 NPC1 GRSF1 TJAP1 PSMD8 SFR1 ADPRHL1 CARD10 UBE2O HSPA4 ZNF182 EFCAB7 CITED4 FPGT ANGPTL1 FKBP1A BCL7C CAVIN4 VHL SF3B5 OR10Z1 CHAF1B FBXO43 TOP2A CTSA RPE XTBD1 EIF3M EIF1B KIFC1 ZFP41 RUVBL2 WDR75 NUDT1 CHMP4B GRB2 SPATA31A1 SPAG5 MARCKSL1 NSUN4 ATP13A2 RAMP3 SPRR2D POLR2B EGLN3 AGPAT5 ACOT12 FBXL19 REXO4 TP53TG3D EIF4A3 DNER IBSP SLC39A10 C6orf120 UBALD2 RAB38 KPNB1 REV1 DDX56 KCNK1 SHKBP1 CAPG HMGB2 ANGPT2 EFNA4 SPDL1 GRK6 UPF3B COG5 TIGD6 UBXN11 DUSP23 PSMA7 PHKA2 TBCB BSG CYP27A1 ATP6V0A4 PLXNA1 ZNF473 WDR35 FZD7 TDRD5 TAT RTL8C MMP1 GINS2 ARPC2 UBR7 UNC119B GNPDA2 KLHDC3 RHNO1 CES3 DBF4 SLN TSEN15 BAZ1A CDC26 RMC1 EIF3D SLC25A25 CDC27 TARS1 NDUFB3 SYBU TBCD SCAMP4 ILF2 PPP1R12C RFT1 COL9A1 KIF18A KIF14 MEAK7 UBXN2A CYP4F12 KRTAP4-1 VRK2 TRIP13 GIT1 BRDT CHST4 ZKSCAN4 KIF11 PDCD11 TOMM70 LHFPL2 MCM2 FLVCR1 TSPAN19 NUP205 EXTL3 HECTD2 PPIE FAM219A MRPL48 GNL2 USP27X NQO1 DCAF13 TUBA1C RRS1 MTHFR PMAIP1 INO80C TSSC4 B4GALT2 SLC48A1 AGO3 OR6B1 MRPL37 UBA1 CSNK2A3 TBR1 YWHAB HILPDA PBK B3GAT3 TALDO1 SLC11A1 AP5Z1 DNAJC6 PCDHA1 AGA ZDHHC18 CD63 FOXD2 COASY VPS29 ZBTB11 RIMOC1 LINGO4 CDO1 GABRR1 ABCB6 CAPZA2 PIGM ZC2HC1A ASNS S100A10 CLMB E2F1 XRCC2 METTL5 ABCC5 DCAF12L1 LRP4 POLR2G RARS1 ALDOB SEPHS1 LPP NUF2 GABARAPL1 PRDX4 TRIT1 MPP7 HDAC5 NUSAP1 SPP1 CLTA WFDC13 MCRS1 PRELID2 ANXA10 CHEK1 PHTF2 RNF103-CHMP3 NUP93 MAPKAPK5 FANCI PHF5A DUSP18 TRMT10C EPS8L3 METTL13 CFHR1 ARL2 ANKRD27 TTK SHISA9 ZNF207 DLAT PFDN4 AKR1C3 TMT1A SLITRK2 PSMD11 TMEM147 TMC7 AGR2 IER5 VPS26A MEX3C PSMC3IP NHP2 SGO1 PGD SLC25A19 ZNF248 RDH16 PLPP1 SMS C1QTNF8 THAP2 DUSP11 IYD C5orf34 AKR1B15 KCNJ11 TRIM21 ST6GALNAC4 MTCP1 CCDC127 KCNF1 TPD52L2 DTNB FANCL MACIR SOHLH2 ADRA2B RCE1 EBF3 MPHOSPH6 GPRIN1 DMRTB1 RPL18 IFRD1 VRK1 S100A16 DVL1 OR8D1 TXNL4A PRNP CCDC137 RAB42 DARS2 GMFB RBM45 SNRPB2 MMP26 CHTOP CERS5 SELENON BZW2 OGG1 DEDD TMEM87B ITIH1 CYSTM1 THEM4 GINS3 GSTCD FAM227A METTL6 ANKRD52 SLC7A11 NPHS2 CLDN18 ARPC1B CDC42EP2 KRTAP2-3 KCND2 RRM2 RUVBL1 KRTAP11-1 RCAN2 STXBP5L TRMT1 KRTAP9-3 E2F7 MRPL36 PARPBP KRTAP15-1 GMEB1 HAPLN1 NDUFAF2 BLOC1S5 STIP1 ISG20L2 BCAT1 G2E3 RANGAP1 OTOG CCDC134 ZFC3H1 CASP2 DIAPH3 RAP1A GRIA2 STARD3NL CSNK1E HOXC8 CHD1L FABP7 EDC3 SURF4 MRPS15 IL40 USHBP1 ANXA5 LTBR RALY OR1B1 RABIF GIMAP5 ACTRT1 SSRP1 CHMP4A COPS7B VASP EZH2 SPDYA C8B TSPY8 CENPF FOXJ3 SNX7 MAN1B1 RPS8 GPT2 CENPL GNA14 C1orf159 GBA1 NELFCD TMEM185B CSRP3 GGA3 GRIN2D CYB5R5 BTF3L4 PARP2 SEC61A1 ZNF202 SORBS2 POLR1G CENPQ PET117 KIF15 HROB BRD9 OR5AP2 GOSR2 RHOB EIF3H USH1G GTF3C3 TARBP2 GTF2H1 TCF3 CPS1 NEK2 CGNL1 P2RY8 SGPP1 IGFALS BTBD3 CSE1L SART3 NHERF1 IPO4 SLC3A2 KIF3C MEN1 GALNTL5 MYLK2 BRPF1 CC2D1B ACIN1 SNX24 PGF CARTPT C17orf75 LUC7L3 GARIN2 OST4 STPG1 YIPF5 SCN4A EPHX2 PPP1R13L RAC1 NOL7 NRAS CCNB1 SPC25 LYRM4 POLR3F GTF3C2 BMI1 A1BG WDR89 VMA12 PRDM14 TMEM126A AS3MT PRDM4 CDC25C MYOD1 HAGHL GRM8 CCT7 UGP2 CENPP TMX1 RNF141 CDK16 KANSL2 KCTD7 LMNB1 TRPC4AP SAE1 COMMD2 SRL GPT ADAM12 CIT SERPINA4 SNRPA BRI3BP MAP4 APOH C11orf86 ABCA9 NDRG2 SYT14 GNAI3 DR1 GAN SPRING1 CASQ2 ZKSCAN8 NUCLEOLIN MAGEB10 IARS1 ADRA1A DPF1 CDC42 NUP43 JOSD2 SYNCRIP TNNI3 GTPBP4 CSRNP2 TREM2 GUCY2F DTL TIMM9 NCAPG CTXN3 HES3 SNX5 LIPF TXNL1 EMC1 GMEB2 CNOT10 PFKP RPL7L1 RAB10 NLE1 SH3PXD2B VAPB PCNP DGKK FBXO5 DEGS1 KDELR1 SLC38A12 GOT2 FEZ2 SENP7 UBAP2 ZC3H15 YAE1 TMEM88 ITGB1BP1 CRELD2 ZNF860 BOP1 AAMP SRSF10 TRIM37 DROSHA ELOVL3 UQCRH KCTD10 ZNF580 C1orf52 B3GALNT1 GNMT UCHL1 CKLF PRELID3B NANP CREB1 MCCC2 DNTTIP2 ITGAV
